Paper: PMC5894823
Gene lists read by software from the paper's tables and supplementary files (Rummagene). Names were converted to human gene symbols, whatever the organism studied; row order is not kept.

Column: v1.xml-Table_1-Cytokine
Genes (7): CXCL10, IL4, IL6, IL2, VEGFA, CXCL9, IL17A
